Paper: PMC6580566
Gene lists read by software from the paper's tables and supplementary files (Rummagene). Names were converted to human gene symbols, whatever the organism studied; row order is not kept.

Column: 12920_2019_Article_538.nxml--Transcripts
Caption: movement, molecular transport, and lipid or nucleic acid metabolism (Figs. 3 and 4, Table **5**)  Canonical Pathways identified by IPA software for 42 Housekeeping Genes Common to All Normalization MethodsNME4,SMARCAL1NME4,POMKNME4POLR2BPOMKANAPC5PTPN14,ANAPC5MKNK1RAPGEF6RELSNRNP200
Genes (38): C3orf49 TBC1D22A ARID3B SUPT4H1 POMK TUBGCP2 RRP1 FRMD8 CHFR RUNDC1 SLMAP SNAP29 ARL10 WDTC1 ZNF544 CCDC90B HERC4 SLC4A1AP NASP SNRNP200 REL SMARCAL1 POLR2B MKNK1 CCDC125 RAPGEF6 ANAPC15 DHRSX GGA1 SAMD4B ANAPC5 PTPN14 OTUB1 ATXN2 VPS35L CCAR1 NME4 POLR3A

Column: 12920_2019_Article_538.nxml--Molecules
Genes (8): REL POMK ANAPC5 NME4 POLR2B SNRNP200 RAPGEF6 MKNK1
